Gene lists read by software from the paper's tables and supplementary files (Rummagene). Names were converted to human gene symbols, whatever the organism studied; row order is not kept.

Genes (6): IL10, IL13, IL17A, IL4, IL5, IL6
Column: molecules-27-00239.nxml--Gene
Caption: method (2−ΔΔCt) with GAPDH as an internal housekeeping gene. Primer sequences are shown in **Table 1**  Primers sequence used in real-time PCR analysisIL-1βRIL-4IL-5IL-6IL-10IL-13IL-17TNF-αTGF-βmGAPDH

Paper: PMC8746371
